Paper: PMC11006399
Source: Rummagene, which extracts columns of genes from supplementary tables. Genes are given as human symbols even where the study used another organism, and not in the table's order.

Column: medgen-33-4-medgen-2021-2099.nxml-Table_1-Disorder
Genes (12): GIPC1 CSTB TCF4 DMPK AFF2 TWNK GLS PPP2R2B GP1BA CNBP NOP56 EIF4A3

Column: medgen-33-4-medgen-2021-2099.nxml-Table_1-Gene
Genes (16): EIF4A3 DIP2B FMR1 CSTB GLS AFF3 DMPK PPP2R2B LRP12 NOTCH2NLC AFF2 XYLT1 NOP56 TCF4 GIPC1 CNBP
